Paper: PMC6946829
Gene lists read by software from the paper's tables and supplementary files (Rummagene). Names were converted to human gene symbols, whatever the organism studied; row order is not kept.

Column: 41467_2019_13892_MOESM6_ESM.xlsx-Tabelle1-Gene
Caption: probes (ThermoFisher) were designed for selected mutations representing the previously calculated clusters (VAF-based clonal evolution)**3**  Supplementary Data 3
Genes (32): NRAS, ALDH1A2, ALOX12, SERPINA1, ZMYND15, NPLOC4, SORCS1, MYO5B, NECAB3, SMG7, SUZ12, SPARCL1, PNMA5, LPO, INTS3, ITK, PRTFDC1, PCOLCE2, CHL1, GALNT6, CATSPERT, FGF1, CBL, TRPM5, ACTL8, SF3B1, ARID2, CCDC158, LRRC32, PADI3, KRAS, CUL9

Column: 41467_2019_13892_MOESM5_ESM.xlsx-Targeted_sequencing_primers-Gene
Caption: Short fragments of 100–**2**  Supplementary Data 2
Genes (222): SDK2, PKN1, ARFGEF3, PLCH1, LRRC32, TMEM132B, MYB, DYNC1I1, NECAB3, PLCXD3, CABYR, SPMAP2L, KLHDC8A, IDH2, GABRA4, MAGI1, DMXL2, KRT24, ETV6, CLNK, IKZF1, NRAS, DCLRE1A, BRCC3, USP43, SUZ12, SMG6, CPM, FER1L5, ZNF462, SLCO2A1, CMYA5, FRS3, NPLOC4, NAA25, OXR1, UBR4, NTSR2, PIK3C2B, FUT5, CATSPERT, ASXL1, SCN2A, CLCN1, DTNB, SSX5, NPHS1, TNKS2, ITK, DSG4, TTN, GALNT18, ACTL8, DRC12, SLC26A11, GPATCH3, ZC3HC1, CYP2A13, MAGEB5, SERPINA1, VPS54, GK2, ASXL2, TRPS1, VASH1, NRXN3, KRAS, TACR1, USP32, STK32A, CALCR, MUC17, FGF1, KMT2D, PPM1D, LUC7L3, NLRP8, RNFT2, MAGEL2, SPARCL1, SF3B1, LPO, GRM7, LCOR, CNOT2, EZHIP, MUC16, SRCAP, CYP4B1, TRIO, UNC13B, OSBPL1A, SLAIN1, OR5T1, DNAAF8, SORCS3, BRIP1, NALCN, OR5M3, TLR3, PCDH11Y, TMEM252, MAPKAPK3, SMG7, RFX6, CUL9, PTPN23, ACTB, GNAS, ALOX12, FANCD2, TRPM5, TRAT1, SPTB, CASP14, CYTH1, ARMCX5, CCDC158, CDH18, COMMD5, NLGN4X, CLPS, SETBP1, PARP14, SMOC1, DUSP4, ZRSR2, CCDC191, NRK, CES1, FLNC, MMP3, TMEM63A, WDR54, TCF12, POLD1, CRAT, PSG11, TENM3, GSTA5, KCNH5, MIPEP, WDR81, MAMLD1, TMEM31, CPT1C, RAI14, BAIAP2L2, TRARG1, RB1, CBLL2, RAB11FIP5, BMP7, SPATA1, KLHL24, MFF, CACNG3, PCDH9, RDH13, LPA, PADI3, CHRD, INTS3, FAT1, PNMA5, SHOC2, KAZN, PRPF8, CYBB, CBL, GRM1, EMILIN1, ZNRF3, ANKRD62, KLB, NXF1, CSH2, IGFL1, LGSN, PIERCE1, ZMYND15, TET2, GALNT6, EZH2, PPP1R3C, SORCS1, ZBED8L, TMF1, ALDH1A2, TRIM22, TPRG1, HJURP, CSMD1, BDKRB2, RYR1, MAML2, EFCAB13, ARMC9, TEKTL1, CNTN3, PMS1, TTC5, VBP1, RNF213, DLG1, ACSM4, ZC3H4, LRP1B, HNF4G, KRT16, OLFM1, PCOLCE2, CHL1, MYO5B, LPCAT4, RCC2, PRTFDC1, NDUFC2, MARK4, SNAP91, ATP13A2, ZNF560

Column: 41467_2019_13892_MOESM4_ESM.xlsx-MPN01-Gene_refGene
Caption: WES with a median depth of **1**  Supplementary Data 1
Genes (41): KANK4, EZHIP, CHRD, JAK2, TET2, MIPEP, CUL9, IQSEC1, DNAAF8, LPO, NEFM, SF3B1, SETX, CCDC166, MAGEL2, GSTA3, TMEM252, PTPN23, ZNRF3, LAMC2, MACF1, PATZ1, ACKR5, FLNC, ARMCX5, ZGRF1, DAPK1, KRT24, ITK, PLCH1, ZRSR2, PPP1R3C, SPATA1, KRCC1, CNOT2, TIMP3, ATP13A2, CLCN1, SH3RF3, MAGEB5, KLHDC8A

Column: 41467_2019_13892_MOESM4_ESM.xlsx-MPN02-Gene_refGene
Caption: WES with a median depth of **1**  Supplementary Data 1
Genes (23): NTSR2, IKZF1, CDH18, NUP188, DPF3, MUC17, SHISAL1, PABPC3, TUBA1C, ATXN7L3, NRAS, PRPF8, EMILIN1, SETBP1, MYB, OGFRL1, RAI14, DUSP4, DMXL2, ACTB, JAK2, OR8J1, VASH1

Column: 41467_2019_13892_MOESM4_ESM.xlsx-MPN03-Gene_refGene
Caption: WES with a median depth of **1**  Supplementary Data 1
Genes (22): PLCB1, TFE3, KCNE1, GK2, TET2, KRT16, ARMC9, TRIO, FRMD1, BRCC3, DTNB, KMT2C, OR5M3, NPIPA5, TMEM63A, JAK2, CPT1C, BMP7, GRM7, RYR1, RNFT2, NALCN

Column: 41467_2019_13892_MOESM4_ESM.xlsx-MPN04-Gene_refGene
Caption: WES with a median depth of **1**  Supplementary Data 1
Genes (41): ZC3HC1, NRAS, ZXDB, TRA2B, SLAIN1, CNTN3, B3GAT3, VPS13B, CNTNAP3B, ZNF79, GALC, FGF1, ZBED8L, RB1, TRPM5, KIAA1549, RAB11FIP5, ZMAT1, CALR, BRIP1, KCNK15, MTCH1, SRCAP, CARS1, SORCS3, WDR54, FER1L5, AKAP11, FOXD4L5, CLPS, YAP1, SUZ12, USP32, MFF, UNC13B, OR6C6, PPM1D, NLRP8, BRCC3, MAMLD1, ABHD11

Column: 41467_2019_13892_MOESM4_ESM.xlsx-MPN05-Gene_refGene
Caption: WES with a median depth of **1**  Supplementary Data 1
Genes (32): PIDD1, FCN2, PLCXD3, ENPEP, FADS1, CALCR, SCN2A, CLNK, TET2, FCGBP, CALR, CMYA5, SEC14L5, LRP1B, LPCAT4, BDKRB2, SORCS1, HNF1A, ANKRD62, KLHL24, DIMT1, KCNH5, CDH11, AZGP1, GABRA4, GALNT6, LPA, NLGN4X, MARK4, NAA25, TRAT1, ALDH1A2

Column: 41467_2019_13892_MOESM4_ESM.xlsx-MPN06-Gene_refGene
Caption: WES with a median depth of **1**  Supplementary Data 1
Genes (30): RFX6, ASXL1, ANKMY2, GPR157, BRAF, SUPT16H, TMF1, KMT2D, PDLIM5, PDZD7, EZH2, CDK12, COMMD5, MAML2, CD5, COMMD3, GCK, CALR, RCC2, MTNR1A, ZC3H4, KCNG1, SDK2, PHF6, RNF213, RLF, GNAS, ARHGAP39, KAZN, UBR4

Column: 41467_2019_13892_MOESM4_ESM.xlsx-MPN07-Gene_refGene
Caption: WES with a median depth of **1**  Supplementary Data 1
Genes (20): GPATCH3, JAK2, TMEM31, PMS1, ZNF419, TTN, CABYR, LONRF2, JUNB, GSTA5, TET2, TMC7, UBE2Q1, GRM1, KLB, MGA, DLG1, HRAS, GPR37L1, CACNG3

Column: 41467_2019_13892_MOESM4_ESM.xlsx-MPN08-Gene_refGene
Caption: WES with a median depth of **1**  Supplementary Data 1
Genes (14): WDR81, KLHDC8A, TET2, SBK2, LVRN, JAKMIP3, FAT4, SMOC1, TEKTL1, PHKA1, DVL1, MAPKAPK3, CYTH1, TECTA

Column: 41467_2019_13892_MOESM4_ESM.xlsx-MPN10-Gene_refGene
Caption: WES with a median depth of **1**  Supplementary Data 1
Genes (37): FANCD2, SPMAP2L, RIT1, IGFL1, WWC3, CCDC191, OR7E24, LRRC32, SHOC2, SLURP1, CPLANE1, NXF1, MEFV, ACTL8, PCDH9, JAK2, TRPS1, DSG4, CASP14, SLC9A2, MCIDAS, ZMYND15, FRS3, TCF12, FUT5, PNPT1, NRK, NECAB3, ASXL1, CBL, CATSPER1, PARP14, MYRIP, ACSM4, SLC26A11, ENPP7, CATSPERT

Column: 41467_2019_13892_MOESM4_ESM.xlsx-MPN11-Gene_refGene
Caption: WES with a median depth of **1**  Supplementary Data 1
Genes (36): LGSN, CNTN3, THSD7B, SSX5, CYBB, CHL1, NPHS1, DSCAML1, FHAD1, GALNT18, HJURP, LCOR, POLR1A, FLNC, NPAP1, BTAF1, TXLNG, ZNF462, VBP1, POLD1, PABPC3, PTGER3, BBS12, SLAMF1, CCDC54, HAPLN4, F8, SNAP91, STX11, CPNE7, SCUBE2, RB1, SF3B1, JAK2, PCOLCE2, SHC4

Column: 41467_2019_13892_MOESM4_ESM.xlsx-MPN16-Gene_refGene
Caption: WES with a median depth of **1**  Supplementary Data 1
Genes (24): TRIM22, PIERCE1, CPM, SLCO2A1, SHANK2, TET2, SPARCL1, CALR, OGG1, ATP1A1, CES1, TRARG1, SMG7, LUC7L3, NPLOC4, CCDC158, OSBPL1A, DRC12, MAGI1, MYO5B, SBNO2, CCDC116, FAM234A, INTS3

Column: 41467_2019_13892_MOESM4_ESM.xlsx-MPN17-Gene_refGene
Caption: WES with a median depth of **1**  Supplementary Data 1
Genes (24): SMG6, ARID2, CYP4B1, ZNF141, USP43, SPTB, MUC17, GABBR1, CYB5R2, RBM15B, SMC6, LYPD4, MMP3, CEACAM6, SERPINA1, PIK3C2B, NDUFC2, UBL3, PNMA5, ALOX12, CDKAL1, ASXL1, JAK2, PCDHA8

Column: 41467_2019_13892_MOESM4_ESM.xlsx-MPN18-Gene_refGene
Caption: WES with a median depth of **1**  Supplementary Data 1
Genes (40): RDH13, VPS54, TACR1, PKHD1, ETV6, FBXO33, ARFGEF3, NRXN3, BAIAP2L2, ASXL1, PTPRN2, CSH2, SRSF2, MYO18B, RPS6KB2, TNKS2, CRAT, DCLRE1A, PCDH11Y, TTC5, HNF4G, TPRG1, ASXL2, MAPK4, SHKBP1, KRAS, CBLL2, PADI3, MUSK, GFI1B, MYO9B, MUC12, OLFM1, JAK2, RBBP6, RALGAPB, PAX9, PRTFDC1, IDH2, CYP2A13

Column: 41467_2019_13892_MOESM4_ESM.xlsx-MPN19-Gene_refGene
Caption: WES with a median depth of **1**  Supplementary Data 1
Genes (22): FNDC1, TRIO, TTC21B, OR4K5, PKN1, DYNC1I1, DNAJC10, ZNF575, FAT1, MUC16, TENM3, STK32A, GALNT18, USP48, PSG11, ZNF560, CSMD1, OR10Q1, MEGF8, JAK2, TMEM132B, SAMD11
